Source: Rummagene, which extracts columns of genes from supplementary tables. Genes are given as human symbols even where the study used another organism, and not in the table's order.

Genes (6): RPS13 RPS16 RPS18 RPS20 RPS21 RPS5
Column: ja4c10050_si_001.pdf-0-S2

Paper: PMC11403620
